Paper: PMC7724998
Source: Rummagene, which extracts columns of genes from supplementary tables. Genes are given as human symbols even where the study used another organism, and not in the table's order.

Column: v1.xml-Table_II-Susceptibility_gene_s
Genes (6): PTEN, STK11, ATM, APC, DICER1, WRN

Column: v1.xml-Table_V-Susceptibility_genes
Genes (5): MAX, TMEM127, NF1, RET, VHL
